Paper: PMC9277847
Gene lists read by software from the paper's tables and supplementary files (Rummagene). Names were converted to human gene symbols, whatever the organism studied; row order is not kept.

Column: 12920_2022_1312_MOESM1_ESM.xlsx-Table_S3-Table_S3_The_results_of_multivariate_Cox_regression_analysis
Caption: 539 KIRC and 72 normal samples were collated to conduct differential expression analysis and **1**  Additional file 1. Table S1: The results of differentially expressed genes between 539 KIRC samples and 72 normal samples from the TCGA database. Table S2: The results of univariate Cox regression analysis of 526 KIRC samples from the TCGA database. Table S3: The results of multivariate Cox regression analysis
Genes (11): AJAP1 CCL22 CFAP161 HHLA2 IFI44 IGFN1 NPY4R RNF149 SLC16A12 TPSD1 UCN
